Paper: PMC6924164
Gene lists read by software from the paper's tables and supplementary files (Rummagene). Names were converted to human gene symbols, whatever the organism studied; row order is not kept.

Column: ol-19-01-0952.nxml--Unnamed_0; ol-19-01-0952.nxml--Unnamed_5
Caption: correlated with YY expression level, and six were positively correlated with YY1 expression level (**Table VI**)  Correlation of Yin Yang 1 with its upstream transcription factorsYY1SP4TBPTAF1SP2SP3HIC1
Genes (17): CBX7 ESRRA HESX1 IFT80 MDC1 NR2C2 NR6A1 PBX3 R3HDM2 RFXAP TIA1 ZBTB3 ZMAT1 ZNF260 ZNF302 ZNF45 ZNF75A

Column: ol-19-01-0952.nxml--Ensembl_ID; ol-19-01-0952.nxml--Gene_symbol
Genes (7): HIC1 SP2 SP3 SP4 TAF1 TBP YY1
